Paper: PMC2640439
Source: Rummagene, which extracts columns of genes from supplementary tables. Genes are given as human symbols even where the study used another organism, and not in the table's order.

Column: v1.xml-Table_2-Gene
Genes (10): MAPK8IP1, PPP2R2C, SELENOW, MT-ND5, BAD, SEPHS2, MT-ND2, MT-ND4, MT-ND1, JUND
